Source: Rummagene, which extracts columns of genes from supplementary tables. Genes are given as human symbols even where the study used another organism, and not in the table's order.

Genes (7): IL1A IL6 IL4 IL7 IL2 IL5 IL3
Column: plants-12-01105.nxml--Inbred_Lines
Caption: PH, and EH, where negative values are preferred. The GCA effects for assessed ILs (**Table 3**)  General combining ability effects for the assessed seven inbred lines for all studied traits over two yearsPLBIL1IL2IL3IL4IL5IL6IL7LSD (gi)0.05LSD (gi)0.01

Paper: PMC10005691
